Paper: PMC8770815
Gene lists read by software from the paper's tables and supplementary files (Rummagene). Names were converted to human gene symbols, whatever the organism studied; row order is not kept.

Column: Table_1.DOCX-0-Gene
Caption: Technologies, Santa Clara, CA, USA, including >200 genes associated with ataxia and spastic paraplegia (**Supplementary Table 1**)  Click here for additional data file
Genes (220): TTPA ATP7B ARL6IP1 SPG21 PEX7 COQ9 VCP CTSF VPS13A SPTAN1 SLC16A2 ATR CYP2U1 CCDC88C ATP2B4 SIL1 SCARB2 PDYN FMR1 PNPLA6 PEX10 SPG11 RAB3GAP2 MMACHC GRID2 CLN3 PIK3R5 GLB1 LYST NIPA1 GBA2 SYNE1 WDR48 MTPAP USP8 RTN2 ELOVL4 KIF1C SCN1A CP KIF5A CCT5 PDSS1 COQ2 KCNC3 TFG GJC2 TGM6 BSCL2 TTC19 ATL1 RNF216 FLVCR1 AP4B1 MARS2 REEP1 CACNB4 GRM1 BICD2 WWOX CLN6 FIG4 ZFYVE26 SPAST DCTN1 PRNP GOSR2 ANG PRICKLE1 TMEM240 MPZ KCNA1 GAN ATP1A2 SYT14 ABCD1 MED25 PRX SACS ALS2 SCN8A SOD1 GALC CHMP2B CPT1C POLG KCNJ10 VPS37A PRKCG PEX6 AFG3L2 CSTB ATP1A3 HEXA HNRNPA2B1 PLEKHG4 HTRA2 ERLIN2 ASAH1 MFN2 GCH1 ABCB7 ARSI DNMT1 SPG7 DCAF17 OPA1 NEFL ARSA DARS2 AP4E1 ERLIN1 REEP2 ZFYVE27 ATP13A2 CAMTA1 PANK2 KCND3 GJB1 SPART AP5Z1 NFU1 AAAS GRN DNAJC19 TRPC3 AP4S1 ENTPD1 AMACR APTX ATP7A RNF170 PHYH EEF2 FGF14 MFSD8 ZFR WASHC5 GBE1 DNAJC5 SPTBN2 COQ4 CLN5 SETX DDHD1 PPT1 SLC1A4 DNAJC3 COQ6 AMPD2 OPA3 ARHGEF28 WDR45 CACNA1A NPC2 PLA2G6 KIF1A PDSS2 KCNA2 SLC33A1 L1CAM CYP27A1 PNKP MTTP SLC25A46 SLC52A2 PAX6 NT5C2 HNRNPA1 DARS1 COASY STUB1 GBA1 ATCAY FLRT1 SLC1A3 ANO10 COQ8A VAMP1 ABHD12 FA2H GAD1 HEXB NPC1 PRRT2 DNM2 ATM ELOVL5 HSPD1 PCNA FXN CLN8 TTBK2 PGAP1 B4GALNT1 CWF19L1 TECPR2 CTSD IFRD1 ZNF592 ATP2B3 MRE11 ALDH18A1 CACNA1G PLP1 TDP1 TH TPP1 AP4M1 IBA57 VWA3B WFS1 CYP7B1 RUBCN PHKA1 FTL DDHD2 SNX14 RETREG1 ITPR1
